Paper: PMC4739844
Source: Rummagene, which extracts columns of genes from supplementary tables. Genes are given as human symbols even where the study used another organism, and not in the table's order.

Column: v1.xml-Table_1-Gene_symbol
Genes (25): PAGR1, CDIPT, TMEM219, KCTD13, PTGS1, BMP7, URB1, TMEM242, MVP, CORO1A, BOLA2, HIRIP3, INO80E, ARL17B, C16orf54, SIAE, QPRT, PPP4C, SPN, ALDOA, KIF22, MAZ, SULT1A3, IZUMO4, SLX1A
